Gene lists read by software from the paper's tables and supplementary files (Rummagene). Names were converted to human gene symbols, whatever the organism studied; row order is not kept.

Genes (7): F9, F8, F3, F2, F5, ATP5PF, F7
Column: main.nxml--Batch_Code
Caption: X2 – Carrier/Coater ratio. The composition of all the design batches is given in **Table 3**  Composition of design batchesF1F2F3F4F5F6F7F8F9

Paper: PMC7292870
